Paper: PMC11842433
Gene lists read by software from the paper's tables and supplementary files (Rummagene). Names were converted to human gene symbols, whatever the organism studied; row order is not kept.

Column: 10120_2024_Article_1575.nxml-Table_4-Gene
Genes (12): ABO GON4L HLA-A HLA-C JRK LMNA LY6K NPIPB2 PRKAA1 PSCA TTC33 UNC5CL

Column: 10120_2024_1575_MOESM2_ESM.pdf-3-Unnamed_9
Genes (12): CDH13 CELSR1 CTNND2 CTU1 ELSPBP1 HAPLN1 IPCEF1 MYCBP2 PEBP4 RNF43 TJP3 ZNF180

Column: 10120_2024_1575_MOESM2_ESM.pdf-4-ATXN7L1
Genes (7): ADAMTS18 L3MBTL4 MEGF11 PARD3B PXYLP1 SHPRH SPATA17

Column: 10120_2024_1575_MOESM2_ESM.pdf-10-Trait
Genes (8): EIF3C EIF3CL SBK1 SGF29 SPNS1 SULT1A1 SULT1A2 TUFM
